Paper: PMC11519999
Source: Rummagene, which extracts columns of genes from supplementary tables. Genes are given as human symbols even where the study used another organism, and not in the table's order.

Column: sj-docx-1-car-10.1177_19476035231212608.docx-2-Gene
Genes (9): ACAN, COL10A1, COL1A1, COL2A1, FN1, GAPDH, MMP13, SOX9, SPP1
